Paper: PMC12504399
Source: Rummagene, which extracts columns of genes from supplementary tables. Genes are given as human symbols even where the study used another organism, and not in the table's order.

Column: 12015_2025_10971_MOESM7_ESM.docx-1-Gene_ID
Genes (23): ATP5PB, CD151, CDH2, CDX1, CDX2, FOXC1, HOXD11, HSP90B1, HSPA5, LHX1, MIXL1, NKX2-5, OSR1, PAX2, PAX6, PODXL, POU5F1, PTK2, SOX1, SOX17, SOX2, TBX6, TBXT
